Paper: PMC11313146 (part 1 of 2)
Gene lists read by software from the paper's tables and supplementary files (Rummagene). Names were converted to human gene symbols, whatever the organism studied; row order is not kept.

Column: 12864_2024_10685_MOESM10_ESM.xlsx-Sheet1-Unnamed_2
Genes (2224): PRDX5, TOX4, BMP4, HIPK3, TFAP2C, FPGS, SNU13, PADI6, MYCBPAP, FOXK1, AGPAT2, RPLP2, DAXX, KCNK5, RORA, TFRC, NUTF2, MORF4L1, MSH6, ARID5A, PAIP1, FLT3, F11R, ATF7, FAR1, SLC30A6, PCM1, CAPRIN1, IBA57, MYBL2, SOAT1, HSPE1, TSEN54, RAPGEF4, ALG1, LRRC4, TPCN2, DALRD3, PMM1, IGF2BP1, PSMA2, DIABLO, SPATA13, GM2A, PAM16, COXFA4, IQGAP1, CENPS, TFIP11, DUOXA2, PDCL3, TINF2, PTGER4, CTTNBP2, MRS2, NDUFA7, ACSL3, DYNC2I2, DMRT3, TRMT10C, RBMX, SEPTIN9, RPL37A, SEMA3A, RPLP0, PTPN1, LHFPL3, NOCT, NCAPD2, GALNTL6, MCTP1, DEGS2, NCOA5, PAPOLG, STX6, PER1, KIF20A, RSPO1, BNC2, TCF3, ABI3BP, EIF3A, GATAD2A, SUCLG1, DNAJC19, CBX3, HMGB2, MRTFA, PAX3, NOC4L, CDK5RAP1, SLC25A17, PIGO, MPP2, BOD1, SRM, PPM1G, AQP7, CIAO2A, SCPEP1, SLC39A3, IRF8, ANAPC5, GPR171, MEF2C, FBXL13, POLR2E, MLST8, SDF2, TSLIG3A, ADD1, MICAL2, BRF2, RXRB, DPEP1, JAZF1, CCNT1, TIGAR, OSTC, KDM5B, GABARAPL1, MTFR1L, EPB41, ATP6V1A, ANP32B, CDC16, ZNF621, STEAP3, SNX6, PSMC4, RPL13A, KATNAL1, ARHGAP25, UQCRC2, CLNS1A, PSMA1, PDLIM5, ITM2B, PHPT1, CNNM2, EPB41L2, NETO1, PARP1, ZFHX3, LXN, DDX1, TESC, NFATC2, POLR2M, PPP1R3D, TAF3, ZBTB16, ZNF322, DOLK, SRCIN1, OXA1L, G3BP1, SLC39A12, CROT, PDE3A, GCNT3, PTPRN2, ZFP57, CSAD, SLC25A46, SNRPE, ACTR5, ATAD3A, PPFIA1, SPNS1, MICU2, RNASEH2C, KCNH1, SLC27A4, GLRA1, CARM1, ARF1, EXOSC6, CDIPT, DHX15, TRAK1, TAFA1, CAPN5, RPLP1, DHRS11, ERN1, PRKACB, EXOSC8, BCKDHB, TEK, JMY, CALM3, SPIN1, RABIF, WWTR1, ZFAND2B, EEF1AKMT1, BRIX1, ODR4, LAMTOR2, SLC1A2, RPL7, QARS1, B2M, PSMC6, MEIS2, ATXN1, SPDYC, SCO2, WDR45B, OTUB1, AZIN2, ABCG5, CLUH, LRRN4, NUCLEOLIN, RBM42, WWOX, CCNA2, ATG9B, CD24, ZC3H12A, SIRT4, EIF2S1, KLK12, HBEGF, CRBN, RND1, SENP2, ZNF394, LCORL, GPATCH3, ELAPOR2, TMEM11, FGF16, RPS3, POLR3H, AKAP8L, MRPL34, EGLN2, STK4, DSTN, NUP205, AKIRIN1, GK, COX5A, MBD2, EIF2B2, PSMC3IP, WDR55, MPC2, PPP2R5C, RPL5, MYO1G, SGK1, NDUFA11, GGCX, PAMR1, HEY1, TBL1XR1, HSPA9, ST6GALNAC2, MFSD2A, S100A2, SRP68, CDHR1, USP13, TMEM223, GRM7, RHNO1, COPS8, BACH2, USP36, TMEM64, UNC45A, SND1, NECAP1, PHKA2, OTX1, WNT11, DDX52, BRAF, SNX2, TPRG1L, PLAGL1, ESRRB, EIF3M, RPL10A, SH2B2, CDX1, ARPC5, KDM1A, TPM3, AGMAT, RHEB, FNBP1, TENM3, FCF1, STX17, SKIC8, LGALS8, ANKRD11, DDX39B, DDX21, CDKN2D, SRGAP1, IBSP, B3GNT6, SDHA, CCNJ, CNIH4, GJD2, DRAM2, SDHC, IDH1, SARS2, FAU, MYPN, NINJ1, ELOVL6, MPHOSPH9, ENDOU, SLC12A9, MEA1, CD40, EEF2, UBE2D3, ARHGEF3, PRIMPOL, MAP2K2, HK2, RB1CC1, SSH2, LEPROTL1, BRINP2, MPIG6B, RBM38, CATSPERZ, SNAP91, DXO, WDR76, NR5A2, AKAP10, PREPL, ACSL6, POLR1F, SEC24C, USP10, AMT, MSX1, DRG2, GJC1, DLG5, ERI1, PHLPP1, VPS28, NELL1, COX14, PSMB3, RPL35A, SUPT4H1, RHOC, HSPD1, TPM4, SVEP1, RTP1, ATP6V0B, UCP3, USPL1, DCAF1, RNF11, GJB5, RPL14, IMPDH1, MYO9B, MBTPS1, FGFR4, LRRC8C, SLC61A1, UNC5D, FASTK, POP1, ATP5ME, DDX42, GTF2I, ENDOG, BIN3, ELL, MEDAG, MANF, CWF19L1, SH3BP5L, MRPS30, NUP153, NANOG, SLC2A3, LARS1, HMGB1, GRM1, SYNJ2, ZAR1, AARS2, SC5D, CARMIL2, ARRB1, DMTN, RBFA, ALDH6A1, VPS8, CCNO, PSMB7, NOL11, ZNF205, SLC38A8, U2AF1, ERLIN2, LARP4, SLC35A4, POLR3F, GRN, THSD7B, KIF3B, NASP, RPS15, ST6GALNAC1, B3GNT9, CCT6A, CRYL1, TMSB10, SUGP1, SDAD1, MOV10, SACK1D, KLF17, NANP, DAD1, ELL2, HM13, CDH1, NDUFC2, KLHL40, AURKB, ALG2, TSC22D1, IL2RB, NFU1, KRT7, ESRP1, PPIL3, GPR108, TRMT61A, SAP30BP, ZFYVE1, ETF1, INPP1, ZNF629, COA3, LINGO2, DPPA4, ACADSB, IPMK, ILDR1, POLR2B, NDUFS6, MLF1, IGFBP2, PDHB, NDUFS3, TBC1D13, CHRNA1, NFKBIB, SCN5A, LSM5, SPTLC3, ANXA8L1, FYN, TAFA4, KCNK13, PRKCSH, DHX38, MAT2B, CCDC62, GIT1, GIGYF2, RPL21, COG1, CCNL1, TENT2, DGKB, CHCHD4, KIFC1, TRAPPC5, UBXN10, SARNP, GALT, MYO1D, PITPNB, PAK1IP1, USP46, RNGTT, B3GNT8, SDC4, KLHL25, ANK2, GALNT1, TRIM44, ATF1, TMCC2, PAGR1, ATF2, CGGBP1, COPZ1, NUDT5, WDR18, CYP2S1, ACSL1, DMRT2, THBS4, TKT, CBLL1, LCLAT1, PPP1R14B, CCT4, GNG12, UCK2, TMEM126A, COMMD9, MTF1, RSL24D1, SYTL5, SNX18, DBI, TRMT2A, GJB3, NUF2, ATP5PO, TPI1, RPL27A, BAMBI, UBE2K, AGRN, TSPAN5, PI4KB, PTDSS1, CHCHD2, ZBTB10, HARS1, SLC7A4, TRMT5, PGM2, APBB3, RNPS1, IQGAP2, IL18, UQCR11, WDR46, CCT7, SNRPC, FAM13B, WAC, HAS1, TDRD5, POU5F1, ADAMTS18, PHC3, H2AZ1, ZC3H7A, FBXO8, PCDH17, ZSCAN4, RBIS, BUD23, TMEM170A, SURF1, PAFAH1B3, NLRP5, PAQR7, ADGRG6, SEM1, RPS27A, RPN1, UTP15, RPAP1, HDAC11, NME1, GRK3, ESAM, LRPPRC, HDAC5, ACER3, SVIL, PDCD2L, ELOC, TRIM63, IL1RAPL1, FMNL2, TUFM, VPS51, SART1, MRPS26, YTHDF2, PXN, ATP6V1D, CFL1, PPP1CC, LAMTOR1, CHD1L, CNOT4, TRAK2, PCBP2, DENR, PDGFRA, RNF181, MOG, MAB21L1, ITGB3, SLC26A4, ZNF407, NOD1, MRI1, ABHD11, ATP6V0E1, LUZP1, HSPA8, HIRA, CDCA8, FRMD8, RARG, TERF1, RNF212B, PRKAG1, RNF187, PWWP2A, SMOX, ZSCAN31, NSUN5, EPB41L4B, MTA3, CLDN6, UTP11, SAP18, COX5B, RPS24, SRPRB, UNCX, RNF169, CCDC32, HNRNPA3, RASGEF1B, LRRC14, NDUFS7, ZC3H10, GADD45A, EMC1, PELI2, FAF2, TEX11, RPS23, ATG14, ARNT2, NTMT1, SMCHD1, YJEFN3, DYNC1I1, USH1C, ICOSLG, EIF3I, CD177, CACNB4, BTG1, GPBAR1, NME7, DIRAS2, BCCIP, TRMT1, GALK1, PEX16, TET3, SLC35B2, MTNR1A, TRIM64, TFAP2B, DPH3, KLHL24, NOP53, MRTO4, CCNP, BEX2, UTP4, RHOT2, UTP6, PCSK1, LRP2, MT-ND2, ERCC2, DUSP1, ADAMTS12, SIRT1, MRPS15, MTHFD1L, REEP3, PTBP3, GNL1, PRELID1, CBX4, NR2F2, ZFYVE27, NDUFA12, APOB, BID, NDUFB10, WEE2, TALDO1, GIPC1, ARHGAP12, PIH1D1, HLF, AURKA, EI24, RBM19, ATP6V0D2, HSBP1, SSBP1, RPS12, NF2, CD200, LARP1, ANGPT1, SLC44A2, AASDHPPT, LRPAP1, PHOSPHO1, TTYH2, PSMA7, RPL23, CLK1, AIRIM, CPNE8, RPRD1A, RPS7, GNA11, PLEKHG3, GUCA1A, SLC34A2, EEF1AKMT2, BCAM, RPL18A, CABLES1, MYC, TUB, ABHD13, GDE1, RPS16, ARHGAP18, SLC6A20, PSEN1, PEX13, SAFB, SPTSSA, SMG9, MAP2K1, ZNF148, EEF1B2, AMZ2, MMP28, DERL1, GLIPR2, SPOPL, ECD, ERMP1, RPUSD2, RIPPLY2, RPS13, INO80B, SLC39A14, ARFGEF3, DIRAS1, AP4M1, SLC35F3, SLC1A1, RPS4Y1, IL2RG, NDRG4, ERAL1, CCNF, DNMT3B, COMMD1, RPGRIP1, AKAP13, RPL38, PELP1, RNF19B, BARHL2, JAM2, ESPL1, PPP2CB, ILF2, BTG4, MTRF1L, LRRC4C, NOP10, NEDD8, EIF3K, NXF1, ATP6V1F, DDX28, GNA13, SLC37A1, SLC22A11, SLC12A5, SNAP25, ARRDC2, DUS3L, PRG4, GBX1, IFT38, FSHR, CMIP, ZGPAT, MRPS18C, MTR, RPL34, PRKCZ, HSD11B1L, CMTM5, FIGLA, DBF4, RAB43, USF1, CAPZA2, STARD3, SUCLA2, CLTB, COA4, SLC25A12, AUP1, KLF5, NUP88, CENPO, ONECUT2, DOHH, BAG5, ELAC2, TTC28, PI4K2A, SMPDL3B, ACCSL, ATP5MG, CTNNA1, ACAT1, SCAF11, PSMC2, EIF2B3, EIF2B5, NELFE, KEL, SNRPG, CLEC4G, HIKESHI, INTS9, SYT11, SMG5, GJA4, NOP56, LUC7L, UMPS, GEMIN4, WDR4, COG4, KMT5B, ASPSCR1, ANXA2, GINS1, FOXO3, IER2, STARD3NL, YIF1A, POLR3D, DDX17, DPH7, OSBPL1A, ZWINT, PCDH8, BRDT, ATP1B2, RHBDF1, RNF122, DPPA2, NLRP9, EIF4A3, RAC1, SCGN, CCT5, SCP2, RPL11, KIAA0753, CCM2, NLRP8, NDUFA6, CDC14A, CCSAP, WNK4, PPP1R9B, RNF144B, POLR3E, RPS8, GALNT10, DUSP10, ZBTB37, SUCLG2, GALNT14, SEMA6C, PRMT7, MDH1, PRPS1, RBM8A, NOLC1, SH3BP4, TCP1, EXOSC7, ATP5F1D, TMBIM6, RTKN2, URB2, RHBDD1, RPL15, RPS14, MLLT11, KAT5, WDR48, PROX1, RPL3, TAOK2, CADPS2, GAPVD1, EIF3F, GNL3, VIPR1, CTNNA2, RPS15A, RBPJ, EMC7, DPYSL2, CDIN1, NOL7, THAP3, ARHGAP44, CDC50A, PTPRG, AQP3, TRMT13, TGDS, HOGA1, IRAG1, GPX4, CRACD, TFAM, VAMP8, RAD54L2, FAM161A, COQ4, PSMD14, DROSHA, PATL2, SRSF5, UBE2W, ASCC2, ABL1, ARPP21, SETD5, SPSB3, KDM1B, TENT5C, SLC7A2, RPL30, MRPL19, OIP5, TMTC2, BOC, NPTX1, TIMM23, ARL2, PAXBP1, AFF4, MRPL17, JMJD6, PPP1R7, SLC25A3, HNRNPA2B1, CECR2, DCPH1, CA2, PAIP2, TENT4A, IER3IP1, ID3, IFT20, AP1G1, PLS1, SLC28A2, LANCL2, NFATC4, CSNK1E, SNRPD2, TMEM106A, MYH13, OSGEP, TAX1BP3, DTHD1, NDUFB8, MAPK13, SPTBN1, HIGD1A, MLLT10, PNRC1, ZDHHC4, HDAC9, RING1, PGAM1, HSD17B10, ZNF398, DPPA3, EIF4H, KLF4, SYCE3, KDM5C, RNF208, PUS7, ALKBH4, MCRS1, AUH, COLEC12, DCPS, NR0B1, SCN2A, SYTL2, CD99, ASH2L, TRIM28, PITX1, SBNO1, SPTAN1, BRD3, UBE2L3, NUPR1, ACTA1, RASSF2, DLGAP4, IL1R2, RIMS2, RNF113A, TUBG1, KIF13B, SMG7, ENO1, SKP1, PES1, AIP, SF3A2, RESF1, VMA12, PIM3, RCSD1, NR3C2, COX7A2, KCNN3, EGFL8, RNF111, RPL36A, NONO, PLA2G15, GPR39, EPB41L1, SLC31A1, MICALL2, SEMA3D, SNRPB, USH2A, SIRT6, LGR5, MRPS18A, TUBB, NISCH, ALX1, RPL9, PPIA, BCS1L, RPL35, OSBPL10, EEF1G, UHRF1, NFS1, E2F1, WFS1, NHLRC3, PRC1, GSDME, DDOST, RPS6KB2, PPIL1, SNAPC5, LIPE, TMEM37, GLDC, SRD5A1, CNTNAP2, TBC1D10B, FBXO10, EXOSC1, FKBP6, ALDOA, REXO4, FBXO33, GET3, DOC2B, GDF9, CCDC124, EMG1, NUP42, RAB5IF, ATP23, IDH3A, MICOS13, RPL23A, MAB21L2, COBL, NDUFV1, MACC1, PC, XKR8, KCNT1, UQCRC1, ADNP, PLPPR1, GPC3, NUDT1, CTSH, NDUFC1, IL18RAP, SF3B6, CBX2, ITGA4, SELENOK, FADD, NDUFA5, SRP9, NAV3, GTPBP3, EBF4, PGM5, EWSR1, KIT, TMEM259, PIM1, RPL13, RPS26, STK10, PSMC5, SRSF2, ACSS1, ITGB1BP1, SPARC, HAS2, CDC6, TRIML2, FDXR, TMEM79, GYG1, CTU2, TCAF2, RPL39, RWDD1, CHEK1, TRIB1, PLAG1, NEK2, DCAF13, PCGF6, PNRC2, COX8A, LASP1, RAB5A, PARP6, ZNF805, STAU2, NEIL2, NHS, HLCS, PPP1R12B, UBA52, BABAM1, HNRNPA1, METTL17, KRTCAP2, IFITM3, MRPS23, EIF4EBP1, EDNRA, CXCL9, LGALS3BP, IMP3, GPR158, NEFM, HIF1AN, DTYMK, CDK2AP2, RCC2, IPO5, AAAS, TMCO1, MRPL22, RNMT, GBA1, CWC25, WDR77, ZP2, CCL1, ROS1, ATP5F1B, NOL9, NHP2, SLC7A6OS, LSM3, MOK, SF3B5, NHSL1, DHX16, GAB2, TRPV1, CYTH3, BRF1, PFDN2, SKAP1, LMO3, NDUFS8, COCH, CPNE3, SLC1A5, BUB3, GFI1, MOB3B, PAX8, MRPS34, BECN2, RRP1B, EMC6, FOXRED1, STAT3, CDK5R1, PRPF18, DNAJC9, SAFB2, RNASEH1, CHPT1, SLC5A6, KLHL18, DSCAM, ZP4, SF3B3, TAF4B, RPL29, GARRE1, OSMR, MOS, B9D2, FBXW11, WDR12, PNPO, MRPL2, AMFR, CEP55, COX4I1, VMP1, PYCR2, ZHX2, RPS5, SLC16A13, YWHAH, GK5, ROGDI, SHC1, NDUFS2, PPP1R14A, GMEB2, RCAN3, CFAP298, DPP8, SET, BOP1, LSM11, CSTF2T, CDH3, DLG3, TRA2A, ZAR1L, AK6, ALDH1A2, RPS3A, TRAPPC4, NLRP1, PKMYT1, AIMP1, RCL1, STUB1, KDM6A, FARP1, ZNF114, BAG1, CALM2, PEX11B, TDRD7, LSM6, FARS2, PTCD2, EIF5, RPS17, TIMM50, MAX, RPP21, SACK1F, GOLGA7B, FREM1, HSD17B11, STK38, NOP58, DIAPH3, POU3F1, HEMK2, ZNF557, SGMS2, CASP1, COL17A1, MRPL35, RPL31, DDHD2, PAF1, ZNF74, NAE1, PIWIL3, IL21, ATP13A1, PSMB1, DPH1, PTPA, RAB3IP, PDP2, FARSA, RBM4, MARCKS, PPP4C, UBE2V2, EIF5A, BOK, DIS3L, NSMCE2, CCN6, TTC7A, PRDM14, B9D1, COPS5, NOP16, ATP5F1E, CSE1L, RPL28, TNKS2, HHAT, MDN1, HNRNPH1, CDK9, LARS2, THSD7A, AGBL2, AHCTF1, CYBRD1, KLF9, RIN2, RPL12, ARFGAP3, CFAP58, BRD8, RPL6, PCMTD2, CPT1A, RIPK1, BPGM, MRPL30, TMEM161B, POLR2F, APOA1, CEBPD, ENPP6, NFYA, MAGI3, PRELID3A, POLR2G, WNT2B, CAPN14, DDX47, UNC13C, KITLG, KRI1, ZNF207, OSBP, MAK16, RFX5, HNRNPU, MTX1, RER1, PSMA6, CDC25C, GDPD2, JAGN1, ATP5F1C, CGRRF1, VPS52, SLC25A11, LYPLA1, CCNQ, FBXW7, CDK5RAP3, OXSR1, PTS, DYNLL1, ZNF8, GPCPD1, ADRM1, RPL7L1, CAD, AIMP2, ABCC5, UBXN2A, MRPL9, RAB1B, VPS4B, EIF4ENIF1, ICA1L, TUBG2, PMPCA, EXOSC2, B4GALT5, SF3B4, NRXN3, NFX1, HYAL1, DNAJC15, MYH7, TRPV5, MARK2, WDR83OS, ALG5, CDC7, NUDT2, GAB3, NUP50, EIF3D, LNX2, ATP5PD, SEC11A, SETDB1, RPS20, MGA, ADAM12, MARK4, HSPA4L, NDUFB9, SLC8A1, P2RY14, ZNF618, LCP2, HAUS2, BYSL, ABCA13, KLHDC3, ZHX3, PURG, NSUN4, LRRC8B, TBX4, SDHD, RPL32, DRG1, NAA40, PDE5A, RGMB, SLC39A4, PLAA, ITPKA, ATXN2L, BTBD1, KCNJ3, MTMR14, RAB17, ZNF608, UQCRFS1, MMADHC, NPM2, STAC3, MAPRE2, CPSF7, RANBP3, CCDC51, CHAC1, TAF1D, SMURF1, DCP2, PIP5K1A, DCTN3, U2SURP, MPP7, COA6, TGFBR2, GCSH, FIS1, OIT3, ALKBH1, SAXO6, GNMT, SMU1, REV1, MACROD2, PDXK, ACO2, POLR2K, GALNT13, EEF2K, WRAP53, SEPHS1, TMEM144, SMURF2, ZC3HC1, HNRNPK, SNF8, XRN2, NUDT4, PPARGC1B, BAK1, CLIC1, RHEBL1, SNX1, NDUFA1, MBTD1, UCK1, UQCC3, CHEK2, KYAT1, TOMM22, STK11IP, RBM39, KIAA1191, DHX9, BMAL1, TRAPPC1, LHX4, SEMA4C, MAP3K13, ATP5MC1, RPL7A, NDUFA9, CTHRC1, ZNF570, SNX7, GREM1, CEP164, ATG101, VSIG10L, MTMR7, DBX1, MVB12A, GABARAPL2, PIN1, COX17, CNOT6L, ZBTB43, DKK2, SNAI1, FOLR3, NEU1, ACAP2, ARL1, CHST12, CNBD2, EIF3CL, TAFA2, CDK5R2, ASL, PDHA1, MYG1, TMEM70, HINFP, PA2G4, PPAT, PTPRD, PPA2, PID1, QRICH1, PPM1K, FLNB, SLC12A1, RGS9, GFPT1, ZIM3, POLR3G, RABGGTA, CIAO3, MYH9, ESRP2, ABCA4, NUDC, ESRRG, UBXN1, FSCB, PHF5A, SLC29A3, RPL19, SPC24, BAD, MYOD1, DTD1, SNX5, FANK1, ASXL1, RAB18, ILRUN, SLIRP, RBM23, METTL3, GLMP, NDUFB5, YBX2, CPSF3, POLRMT, RND3, CCT8, RPP30, HEY2, SF3B1, FGF22, FOXO1, CACNB1, MARCHF9, GRM5, ZNHIT1, CSNK1A1, SLC25A26, NLRP14, PTRH2, EP300, FXYD4, RLIG1, EXT1, RANGAP1, PDE12, LEO1, MYZAP, CCNI2, PTMA, ARPC1A, SLC4A4, SLC66A1, AGO2, THG1L, ATP6V1E1, HYLS1, CCL25, LYPD1, TCP11, CUL2, DDX27, RAB11FIP1, CHID1, TMEM131L, CREB3L3, MSH2, CCNB3, PTGIS, NR1D2, WDR6, SLC17A1, FBXL5, TET1, SORD, POFUT3, NAXE, RPL26, COPE, RPS19, PURB, TSC22D2, ZNF668, SORCS1, JOSD1, FASTKD4, HAX1, AFG2B, PNPT1, LIN9, POLD1, MAPKAPK5, PLXNB2, NCBP2, APBA1, PRAME, DCLRE1A, TTC4, DTX1, GLTPD2, CBLB, METAP2, PEX5L, PIGK, WHR1, NDUFB3, PITPNM1, GSTK1, MRPS17, DRC7, ZBTB35, NANS, FBXO43, CIART, COL14A1, C1QL1, CDYL2, TNPO3, PIP, CLPP, RPS11, GALE, DSG2, GOLT1B, DUSP26, RP9, MRPL11, METTL2A, NDRG1, OTOGL, ABCB8, PTPRE, CPEB1, TOB2, LMO4, PRNP, RPL37, ETHE1, JCAD, HIVEP2, ZNF598, FASTKD2, MRPL12, SOSTDC1, OVOL2, SOX4, SUPT6H, UBP1, URM1, CKB, NLE1, FARSB, TFDP2, MRPS18B, RPL18, NID2, NKAIN2, NAA30, PSMC3, SNRK, ATP5PB, TBL3, LRRC47, ARPP19, RPL22, ADAMTSL1, TMA16, CXCR4, SLC30A2, ZFP42, SPIRE1, ATF3, CAMSAP1, ZNF593, CTPS1, ALG11, NPHS2, MYL4, KCNJ9, SLC47A2, MIS12, WASHC3, RAE1, ARHGAP8, ATP6V1G1, SRSF9, CD320, TMEM178A, NFIB, RAN, COTL1, ARL3, NDUFV3, MAP3K8, SYNGR1, MAP1LC3B, NUP85, PARL, IMP4, ZBED4, SMTNL2, NUBP2, GPD1L, PSMD6, SH3RF1, MRPS2, THAP11, PLPP6, NOC2L, AGPAT5, KLF3, RPA2, MAP3K12, RPL17, SNAI3, RGS16, ARHGEF28, RAPGEF1, PPEF2, UGP2, DRAM1, SIAH1, ATM, NACA, GNL3L, MALSU1, SLC47A1, RRAD, WDR89, YARS1, SLC9A9, MXI1, FRAT2, ATP5MF, SEPTIN1, TBPL2, ZNF462, DNAJB1, GABRA3, NMT1, NCKAP5, UNC13B, PHACTR3, PPDPF, MACO1, SUOX, WDR82, COX7B, SPAG17, PTEN, LMO2, UGT1A6, DNAH17, KLC1, AATF, ZC3H18, PLA2G4D, EZR, LMOD3, RPL27, TRPM6, TMEM147, BCAP31, PRSS22, ARMC2, DAPL1, ATP5MC2, TAT, NDUFA10, UQCRB, RUNX1T1, ATAD1, PATL1, NAT10, P2RX1, SLC7A3, PUF60, SLC44A4, SRSF6, SNRPD3, ZBTB17, CAPN1, CDAN1, HECTD4, RAB20, MRPL15, MACIR, CEP192, MED9, PJA2, UTP3, TGIF1, PTPRK, TMEM14C, GART, MYH6, KLF10, GTF3C5, LIG1, IL6R, PTPRO, SIGMAR1, MRPL23, MARCKSL1, MEP1B, TRPT1, PSMD2, DHX58, GABPA, MAST1, CTU1, EIF2B1, GPR19, TIMM22, TGS1, RRAS, MRPL49, COX6A1, ABI1, BMPR1B, PGD, DAP3, CLTA, ARHGAP1, ERC1, DLG2, DGKI, PHB2, RPS29, RIF1, TOGARAM2, COG5, UNC80, ATP5F1A, TLX2, CKAP2, SLC9A6, NDUFS5, RHOA, WDR36, MRPL55, ANKRD13A, POLR1C, POLR3K, CHCHD10, PCP4, TMEM258, TRIR, RPP25, RPS9, HYCC2, PLEKHA5, EIF2S2, NIPA2, SHROOM4, KCNH5, RPL10, CENPX, WDR73, RANBP9, UBAP1, MAPK8IP3, LRCH3, PRPF39, S100A11, DNAJB6, PLXND1, CHAF1A, GFM1, ATG4B, PPP2R2A, MMACHC, STAR, NAPB, TEAD4, BRMS1, CTSV, AGPAT4, USP28, RACK1, C1QBP, MGAT4A, MTREX, MEGF9, PPFIBP1, HYAL2, TMEM9, TAF6L, SDHAF2, ZNF740, ZP3, DCLK2, TENT4B, CD27, IL36RN, RPL8, CLIP1, TREH, LLGL1, RERE, NOL6, RPS19BP1, ALG3, AURKAIP1, KIF22, SOCS7, CDH22, LPCAT3, NIFK, RPL22L1, PDPK1, TRMU, SEPTIN3, STAM2, USP2, PBLD, ING1, TUBA1B, MYLIP, HNRNPL, CDIP1, RDH10, SLIT3, BCO2, KHDC4, GADD45GIP1, BICC1, PFDN5, RRP9, SNRNP200, SPR, WDR43, BMP15, AMIGO1, SLC25A25, PFDN6, PFKFB4, PCDH10, SLC24A1, FKBP2, GUCY2C, PFAS, SACM1L, SNX15, APBA3, NDUFB11, AGK, PDLIM4, BZW1, PPP1R8, SLC2A5, POLD3, SLC46A2, GCNT2, RUVBL1, MRPL58, MRPL24, TAF15, KAT14, ARHGEF19, RELL1, SF3A1, PIGG, DAGLA, CHL1, ATR, GTF2H5, TIMM10, SNCA, FUS, RPS4X, TRIM11, UHRF2, DHX33, CBX7, FAHD1, ADAR, ZNF296, SNCAIP, SAXO1, SLC7A8, ROBO1, MARVELD1, ANAPC15, SNRNP25, TMUB2, CDK20, MLN, NDUFB2, CDK12, KARS1, SPPL3, IDH2, TMEM117, CEP68, MRPS11, TPT1, WDR74, STK17A, TRA2B, ZNRF1, EIF4E1B, VAT1, ULK1, GPATCH4, NECAP2, E2F6, APBB2, RFX6, FRMD4B, RENBP, NDFIP1, TMEM63B, CFTR, CRYZ, TOMM20, APOE, TRIM77, POP5, NDFIP2, CMTM6, TRIO, TUT7, SPAG5, CSNK1G1, ATP1B3, SELENOS, TBPL1, MRPS12, TK1, TGFBI, THAP9, FOXD3, ZSCAN25, RCC1L, RNF25, CXADR, SLC39A7, CCNL2, MPZL2, FOXN1, AAMP, GATA6, GABRG2, PSMB4, GPI, ZNF408, GNG5, RAD51AP1, CHTF18, PIP4K2C, IDH3B, PTP4A1, CDKL1, SON, AARSD1, RPS18, SDHB, IL1RAPL2, KPNA7, KATNAL2, VPS33B, PRKX, DDX39A, LMBR1L, DDX19B, NBDY, NMB, ERRFI1, CD3E, THOC6, TINAGL1, EIF6, GPRC5C, CIAO2B, RBM47, KANSL2, MAP3K21, FAM89B, FERMT1, HEXIM1, UTP25, VSIG1, NAA15, RNF168, MYO10, OR51E1, MYOZ1, RFC3, NME6, TBX3, DCTPP1, DDX56, DUT, KAT2B, TBX15, DCC, KLF13, CIAO1, BRD2, PTGES, TMEM238L, UBL7, FEN1, ZC3H14, MICAL3, MRPL16, DCTN2, CHRNA3, UBE2G2, RPL4, UBE2I, PROKR1, PREB, MRPL1, SQOR, ZNF436, OVCH1

Column: 12864_2024_10685_MOESM11_ESM.xlsx-Sheet1-Unnamed_2
Genes (1270): LTO1, TSLIG3A, PGF, CDC26, DAD1, RPS19BP1, MRPL22, SF3B5, SMARCB1, PPIH, AHSA1, B9D1, ARPC3, GPI, NPRL2, ACP1, MAX, COX7A2, RPS23, B3GAT3, TSFM, CRKL, PIH1D1, KDELR1, ARPC4, RPLP0, FRAS1, HMGB2, NFATC2IP, NOM1, CHKB, DSC2, NOSIP, DRAP1, HSD11B2, VBP1, PRXL2B, CLN8, ALKBH4, RPL14, RPL11, NDFIP1, PAPOLA, ACTG1, SLC25A26, NRBF2, IMP4, TUBB4B, RHOA, ARID4B, PIN1, COMMD1, CENPX, SMN2, SCRN2, FBXL15, RPL21, ELAC2, TAF15, U2AF1L4, RPL5, UQCR11, RPS13, RAB6A, RAB21, HNRNPA3, NDUFA6, NDUFA8, WFDC3, ELOB, ELAC1, SAFB, KDM3B, SDF2L1, PWWP3A, SYAP1, IFRD2, EXOSC7, RBIS, NDUFA3, SRP14, VPS13A, DCPS, ARX, XBP1, PFDN2, DNASE2, PLEKHM2, SLC47A1, PPWD1, OSGEP, COPS6, NEDD8, CMTM5, KPTN, RFC3, TUFM, UGP2, DOP1A, DBX2, RPL18, RBM17, RNF166, CERS2, ID1, NUDT5, WDR5, TMSB10, GLTPD2, MPHOSPH10, ARPC5, SCP2, LRRC17, RPS3A, EMC7, CACYBP, CLYBL, NOP10, FNTA, UQCRH, PSMD14, CPA1, NPM1, SUGT1, UBE2L3, CHMP5, NUDCD2, HNRNPH1, WDR36, NKAP, SLC13A4, EMD, ATP5PO, DGKG, CBX3, CHCHD1, CUTA, H2AZ1, FBXL17, CCDC28B, PPAN, NGRN, AMOT, GALT, TARBP2, ARF5, ATP5PD, AIMP1, RPL29, MED21, PSMA7, RER1, RPS5, EIF3CL, ITGB1BP1, REXO2, GAR1, VAMP8, POLR2I, CEP70, ATP5MF, DNAJB6, TP53RK, IDH2, MPV17, GUCA1A, GLRX5, ISY1, CPB2, COG4, MRPL15, UBB, GADD45GIP1, DNMT3A, NDUFA11, MRPS23, CALM1, STX4, SSBP1, HTATSF1, PPP4C, HERPUD1, PSMC3, UBL5, COPE, SURF6, PHF5A, ERP44, LUC7L, UBE2S, TMX2, TMA16, RBM15, EFNA2, RPS12, DSCAM, TMED9, RPS20, MRPL23, SF3A3, SDE2, SLIRP, NCAPH, TSSK2, DYNC1LI1, CHD2, UBE2V2, THAP7, CAMLG, PGAM5, ATPAF2, MARCHF9, EIF2S1, EIF4EBP1, CAPZA1, INO80C, UBA52, PFDN6, PSMC4, TSTD1, MFAP5, KIF5B, FOLR3, POLR3F, DERL2, COA4, RNF7, BUD31, ENY2, EEF1B2, SUMO2, PSMA4, DNMT1, C1QL4, MED7, COQ2, STBD1, TNNI3, POLQ, ERI3, PRPF38A, PSMA2, HYPK, P2RY2, S100A14, LMAN2, GALK1, PSMA6, AP2S1, SND1, KMT2A, MRPL1, NUDC, PIN4, SNRPF, API5, ADH5, RTF2, RCHY1, FABP5, PCK2, AKAP13, MRTO4, LEMD2, PEBP1, CCT7, NDUFB9, WNT7A, KATNA1, NCBP2, RDH14, TM2D1, DDX19B, ATP5MC1, ATP6V0E1, AGBL5, ROMO1, ASNSD1, NDUFA5, MTDH, TSPAN12, TUBB2B, RPL19, SAP18, MRPL19, MRPS34, CCNC, DPM1, SNRNP70, RHEB, CDK4, MRPL32, CLPP, NIFK, MVD, PKP3, GTPBP4, RPIA, FBL, UQCRFS1, ASMTL, OTUD5, PAK1IP1, TMEM219, GPRC5C, NKPD1, GJD2, MRPS18A, HYLS1, ACOT8, LARGE2, AURKB, TWF2, RPL35, SNRPB, FXYD4, SNRPC, RPL34, TMED4, CIAO2B, RPL37, LSM14A, GABARAPL2, MRPS18C, ANTKMT, MGAT3, NT5C, ATP5MC3, ZMPSTE24, NDUFAF8, RPS2, TYMS, EIPR1, CISD1, RBM8A, TMBIM6, PLPP2, NR1H4, YBEY, PRR7, DNASE1L1, NBDY, RALGPS1, PNKD, ZGPAT, CALR, MCEE, MED29, COMMD9, TPRKB, ELF4, ACTB, DCTN3, PRKAR1A, HSBP1, BLVRA, SCO2, ANAPC16, HMGB1, HIGD1A, TRAPPC1, PHETA2, EXOSC4, PMPCA, MRPS7, RPL7, CDC34, COQ3, LAMTOR5, PCBP4, ZNF268, EIF4A1, RPLP2, TSR2, NIT2, MCRS1, RSL24D1, TRIM64, PIGK, ORC6, CAPN12, PTGES, TNIP2, PSMB3, DNAJA1, YTHDF2, PSMB7, SNRPD3, CCT8, AKIP1, PTGFRN, FAM162A, EDNRA, NSMCE1, EIF3E, MAIP1, SDAD1, LSM2, SPRING1, WRAP73, RB1CC1, PEX5, ISCA1, JMJD6, YJEFN3, RPL7L1, G3BP1, LSM7, EIF3I, HNRNPU, COX19, ATP5F1E, DNAJC7, PPP1R35, RNF121, NDUFC2, SERTAD3, TMED7, GCDH, NDUFC1, ZNF593, NDUFB7, RPAIN, MAP3K1, NDUFAB1, ECPAS, COA1, MPC1, TPGS1, BANF1, EIF2S2, SAFB2, MED10, IFT43, WDR55, EEF1G, CKB, SLC39A7, CIB1, P2RY14, HPF1, EIF3M, SNX2, NUP85, TMEM14C, ACAA1, COX5A, BRD9, BZW2, DIDO1, DGUOK, PHF6, AIMP2, MRPL18, SUB1, RRP1, BIN3, MSN, NDUFB3, MRPS35, ADSL, CD9, DNPH1, NR1H2, LCMT1, CLIC1, UFD1, EIF4H, PRAME, ARPC1B, PIGP, ATP23, CMTM8, CHMP2A, HINT1, CLTB, DDIT3, CDC42EP1, ZC3H8, NANS, EXOSC1, TRAPPC2L, CREB3, SLC35A1, LIN7C, FDX1, VPS29, RAP1A, CACNB1, CLN3, RNF8, DYNLRB1, HRAS, EIF4E2, EZH2, UBE2D3, COX7B, ANAPC13, FKBP2, TAF10, PEX11G, CCDC8, TBCA, MYCBP, UQCRB, CDC37, RPL22, UQCC2, TCTA, LAMTOR1, CHCHD10, RNF181, CHID1, RUVBL2, ADAT2, MEA1, NDUFB10, NDUFS4, PRPF6, RPF1, LLPH, HTRA2, NFIL3, RWDD1, SSU72, CCDC51, FCF1, MRC1, GTF2A2, NSDHL, SDHAF2, NDUFB11, AICDA, MPHOSPH6, STOML2, NDUFS5, B9D2, KYAT3, MDH2, TRIM31, PSMB2, IMMT, MYT1, SLC22A5, NGDN, WDR83, LSM3, ATP8A1, KRT18, RPL23, BRMS1, NOL7, LAMTOR2, VMA21, REM1, GFM1, PGP, CAPN2, NTHL1, HDHD2, CDC20, RPL39, MKNK2, NDUFA7, MBLAC1, NSMCE2, EXOSC3, PSMD10, TMEM126A, POMP, TMEM223, TAP2, EIF6, LYRM4, CD44, DHODH, DCPH1, UTP3, MRPL52, TRMT2A, NDUFS7, TRMU, TXNDC9, COX5B, SPTSSA, NELFCD, PSMD8, BAX, TPRG1L, MMP28, NDUFS8, B4GALT7, HEMGN, EEF2, ZFC3H1, RPS3, XK, BCAM, PCMT1, SPA17, SRSF9, FIS1, CLTA, LMO1, BUD23, ZNF622, TIMM13, ATP5F1C, ELAVL1, MRPS21, RANBP1, PSMB11, NOP53, CLDN3, PSMD4, H2AX, ZDHHC4, DSTN, SNRPD1, U2AF1, SNRPE, DHX15, NDUFA9, RPS27A, ATP6V1D, RPS17, TRMT11, ESCO1, UTP18, CCM2, AGPAT5, HINT2, AURKAIP1, NME6, RPS18, PPP1R7, ALG5, PTTG1, RPS8, RPS26, PAFAH1B3, ARPC2, VMP1, WDR44, CDC45, YIPF5, MRPL24, COX14, C1QBP, RNF215, GNG10, WDR74, ZNF654, SLC25A4, LUC7L3, YIPF6, SAP30, NDUFA10, RPS14, AUP1, PRDM8, ITPA, XPO1, COPS8, UNC50, DNLZ, CDC123, KIF2A, FCHSD1, LSM5, FRG1, RPS19, NTMT1, NUTF2, EMC6, VTI1B, COX4I1, CYTH2, LTV1, GPR50, ANAPC15, MRPL58, ISCU, ISCA2, CCT3, ENDOG, PCID2, SPCS1, TRMO, ACSS1, SKIC8, SLX9, SNAPIN, RPL37A, SLC25A38, HIKESHI, CABLES2, GJB5, THOC6, CDPF1, PARK7, PPP4R2, RPP30, RBM34, VPS13B, PQBP1, NDUFB8, PFDN1, DENR, ATP5IF1, RPL3, HSD11B1L, QTRT1, EVPL, PTPMT1, KRTCAP2, RPL18A, CCT5, SNRPD2, PSMG3, HNRNPH3, ATP5ME, COX7A2L, MYBPC3, YAP1, DNAJC19, SSH3, UBE2D2, NDUFB5, MRPL13, SFXN4, RPL15, PRMT1, BCAS2, RPL13, POLR1F, MGST3, RPL26, NDUFV1, TMEM59, MVB12A, SARNP, IFI30, RPS24, RRS1, MSL3, NACA, BCAP31, POLR2G, MTRFR, OAZ1, CENPN, TMEM11, RUVBL1, SDHC, COX8A, MRPL30, ZNHIT6, EP300, CFAP20, GNPDA2, SELENOS, APIP, SPINT2, TXNIP, ADAM9, PPP1CA, EIF3B, GDF9, AMT, GTF2H5, PHPT1, ADIPOR2, SELENOK, ADAD2, COQ7, MPG, UQCRQ, PDCD5, RPL30, NME3, ANAPC5, RPL8, BAD, GNG5, SMC1A, AK1, PSMB1, RNASEH1, LAS1L, BMPR2, RTRAF, GTF2H2, SPCS3, ZNRF1, SMG7, MRPL44, EIF3D, TOMM20L, UPF3B, SLCO2A1, MOB3B, MRPL2, PTGES3, HMGN5, HIBCH, NDUFS2, COX6A1, ZMAT2, POLR2D, ARL6IP5, MAGOH, EXOSC2, UBE2Q1, TRAPPC4, ATP5PB, STEEP1, HOXC9, MRPL16, RNASEH2C, COXFA4, NDUFA1, EIF1AX, ORMDL2, SNRNP25, SMC2, LSR, DGCR2, DDRGK1, RHOV, TIGAR, CENPI, RPA3, MITD1, GPX4, HAGHL, IKBKG, PDK3, IMP3, PPP1R14B, NSMCE4A, RPL31, MRPL43, MRPS5, FBXW5, TMEM258, SLC9A6, FXR1, LGALS3, WNT8A, MECP2, MYOD1, UQCC4, UBE2G2, ADAM19, ENHO, BCS1L, SPINDOC, ASCC1, NFKBIL1, TMEM167A, CCDC61, GMFB, GEMIN2, POLR3K, CHMP3, SEC11A, UMPS, SYNGR1, NDUFS6, NOP16, COPRS, RPL26L1, PSMG4, MRPS14, RFC4, SEC61G, SIVA1, TGS1, POLA1, DLG3, GPR27, ZFYVE19, MRPL35, SIRT5, WNT6, MTHFD2, ATPSCKMT, UQCC6, TIMM10, RPL32, SRP9, FTH1, PAF1, PWP1, MMAB, CINP, RRAS2, ATP5MG, GPR171, DTYMK, PRUNE2, OCRL, CHCHD3, MRPS12, PLVAP, COX17, SEC61B, SPPL2B, EMC3, TTF1, USP21, ACACB, SUCLG1, NEK2, TIMM23, CWC15, RPL27, PET100, OAZ2, KCNJ15, MGAT5, AMZ2, METTL6, DDX5, TMOD3, IFT27, MRPS26, VSIG10L, MTG1, RALY, SLC23A1, IFIT3, DBI, TXNL4A, COA5, FDXR, MTX1, RPL23A, NDUFV2, EPCAM, TIMM8B, DNAJA2, FADS3, SNRPG, RNH1, PDIA2, GEMIN4, RUFY3, SNF8, HNRNPA2B1, GCSH, RCC1L, CFAP410, DUT, UCHL3, FAT3, CTNNBL1, POLR2F, CDC42EP4, RPS15A, SP3, PIGA, PRDX1, MRPL33, HUS1, SF3B6, SEC13, RHOC, PTPN2, GRPEL1, GRIPAP1, PPIA, DDX28, PNP, NDUFS3, LSM4, TPRA1, PLEKHO2, CKS2, MICOS13, H3-3B, GON4L, MTRF1L, TRAPPC5, SDF2, TRPV3, MRPS28, ARPC1A, ALKBH7, PCNA, PDCD10, ATP6V0B, UBE2M, TMEM50A, PCYT2, GPR3, MRPS2, UBE2N, OASL, PPP1R14A, POLR2E, RPS7, TOPAZ1, NAP1L4, MRPL20, MRPL27, FTSJ1, NDUFB6, SEM1, TOMM22, JAGN1, CNIH4, TUBD1, RPL35A, ZWINT, GLRX3, NME2, RPS9, NFYB, ZC3H10, SSNA1, PCNP, POLR1C, VKORC1, SNRPA1, AK6, HYAL2, GNL3L, PSMC2, SH3BP1, NDUFAF5, CD24, NUDT16L1, MRPL47, NR2E3, SYCP1, NOP14, RPL36A, RPL7A, IBSP, ATXN1L, UBAC1, SLC17A6, POLE4, SET, ELOC, POLR2H, RPS15, TSPAN6, ATP5PF, RPS6KB2, CHCHD2, CTNNB1, IGHMBP2, THOC3, RPL28, YWHAE, GMNN, ASH1L, NAXE, BECN2, INSIG2, NXT1, PPP2CB, PTS, PSMA1, MICU2, MMAA, PRDX2, EBP, ARL2, NUP35, PLAC1, RPL38, BHLHE22, TUBA4A, PRPF31, EBNA1BP2, LEO1, TMEM165, NDUFA12, AARSD1, NUFIP1, MCMBP, TNRC6A, CCDC124, PRDX6, PFDN5, MRPL41, WHR1, FEN1, XAB2, TMEM18, NDUFB4, CYFIP1, VPS13D, MALSU1, DCAF13, TANGO2, BAG5, UBXN1, LAMTOR4, DLST, UFM1, CHRAC1, METTL18, IFITM3, TXN, ANXA5, HSCB, EIF3J, KRR1, POGLUT2, EXOSC8, PXDN, SMIM20, RPS28, XPO5, PSMA5, VDAC2, TK1, MT-CO3, SPMAP2, SRSF5, MT-ND3, MRS2, SRP19, MRPL55, SAP30BP, EIF3F, SLC25A33, CUEDC2, RPL13A, LSM6, COPS5, HSPE1, POU3F2, SPC24, CENPP, UBE2E3, ATOX1, USF1, SERPINA6, WASHC3, MTMR9, TBX5, ILF2, HEXIM2, CCNL1, CD59, PWWP2A, SSR3, COA6, ATP6V1F, GCGR, GNAS, EMC4, PAGR1, CHCHD4, MED19, MPC2, FTL, YIPF2, DUSP12, CORO1C, FGF4, HTATIP2, SRP54, RPS16, BORCS5, COPS3, PRDX5, OLFM4, METTL5, MRPS18B, SNX7, GM2A, RAB5IF, ATG4B, SLC25A20, ALAD, TALDO1, COX16, CAPN10, GAL3ST2, NDUFAF3, PTRH2, MRPS11, MRPS17, GRB2, TOR1A, UBE2T, UBE2A, PNO1, POMC, TIMM9, KDELR2, TRNT1, RDH12, ANP32A, FAAP24, MRPL9, MRPL11, PPIL3, PRCC, PSMC5, DCTPP1, PPM1G, NHP2, SLC9A3, RPP21, ZFAND6, YBX1, CPS1, TBX6, ATG101, ARFGAP1, COA3, TIMM17B, LSM1, ZSWIM7, RPS29, RING1, B2M, RPS11, NPTX1, PTMA, CSTF2, MRPS15, CCNB2, PUS3, RPL10A, PSMB4, ATAD3A, RPSA, COPS9, TSLIG3B, GEMIN8, PLGRKT, DNAJB11, MRPL34, PFDN4, RPUSD3, MARVELD2, B3GNT5, SNX11, CALM3, THOC2, TSR3, OARD1, RPLP1, COA8, SLC2A4, PNOC, RPL27A, MRPS16, BLOC1S2, HARS1, NENF, ERI1, STK16, STRAP, HDAC3, MRPL12, MPV17L2, TMSB4X, RAN, DNAH2, RIOK2
